Paper: PMC5958180
Source: Rummagene, which extracts columns of genes from supplementary tables. Genes are given as human symbols even where the study used another organism, and not in the table's order.

Column: data_sheet_1.docx-2-Abbs_3
Caption: Click here for additional data file
Genes (10): BBS9, SUPT20H, NUCLEOLIN, C9, PLAC8, POLR3H, C7, C12orf57, C6, C5
